Source: Rummagene, which extracts columns of genes from supplementary tables. Genes are given as human symbols even where the study used another organism, and not in the table's order.

Genes (5): HLA-DQA1 HLA-DQB1 HLA-DRB1 ITFG1 SLC10A2
Column: v1.xml-Table_1-Closest_Gene

Paper: PMC3350841
